Paper: PMC12126748
Source: Rummagene, which extracts columns of genes from supplementary tables. Genes are given as human symbols even where the study used another organism, and not in the table's order.

Column: mmc17.xlsx-Sheet1-Unnamed_1
Genes (754): AADACL4 INS HOXC6 SDSL SUN5 GYPB ESRRB P3R3URF UBE2U GBX2 SLC22A9 MMP7 NUDT10 PPDPFL GPHB5 ACTBL2 TAS2R16 KLK12 PLSCR1 SULT2A1 TRPV5 ACTL8 CNKSR2 VSIG2 PRSS12 VTN POU3F3 INSL5 SLC1A6 FGA CLDN17 AQP8 TOPAZ1 BPIFB3 LEPR ADGRG2 CCDC182 ATP4B OLIG3 CCDC197 CACNG3 FAM237B SYCP2L FOLR1 FAM227B RPE65 SULT1C3 RBFOX3 SMYD1 IL36R SLC5A5 CUBN CRYGC KRT32 ASTL TMCO5A PCDH10 SP8 S100Z TMPRSS11F KRT85 ZACN PNLIPRP2 KCNE1 GABRB2 HOXA13 ADH1C AKR1D1 MTTP FABP12 TENM1 HAND1 CLEC2L HOXD13 MYRFL BHMT2 FAM181A TEKT5 NPY SULT1C2 CTBS PTF1A CLDN14 UFSP1 OR52I1 PRDM14 MROH2B PPP1R17 SERPINB7 OTC TAAR6 HBE1 SPATA3 LINGO2 PSORS1C2 TTBK1 LIN28B KPNA7 GRIN3B GABRA5 SPP2 CCDC89 MYH1 CYP2C19 CDH9 OR4K1 LPO KRTAP3-1 DNAJC5G KNCN OR1K1 MYOD1 LMAN1L FGF4 CSMD3 LAMA1 KRT14 CES1 PCSK2 PRSS27 MRLN NR0B2 KCNT2 CCDC83 GLRB EYA1 RGSL1 ONECUT1 SEC14L6 MS4A18 RNASE2 MPZ OR1A1 ONECUT2 TSKS OR13H1 ARG1 DCXR MEP1A CLDN18 HOXD1 KCNJ16 KRTDAP ARK2C KLK10 CCKAR CDHR4 HOXA11 ST6GALNAC1 LHX5 FGF20 RLN3 ZNF280A TMPRSS11D STS CA7 NPHS2 ZDHHC22 CHRNA9 PLIN5 GATA4 SFTA2 HABP2 LRRTM4 FMO1 PPP1R1C CEL TDRD10 ANO5 KRT72 CHRNA1 AQP4 APOB PPY AFP FOXE3 ASPRV1 MOBP CNFN DMRT3 B3GALT2 SATB2 RGS22 PIP KCNIP4 ABCC2 PRRT4 PTCHD4 FRMPD2 AADAC SLC5A12 MARCO PLD6 KCNJ4 TTLL2 FGF16 GRK7 KRT84 CFAP221 LELP1 CYP4B1 LRP2 OTOS CLDN16 OLFM3 BHMT CDH8 OR4N5 FGF19 KRTAP3-3 GSX1 OR10V1 IRX2 PAX3 GPR139 LRFN5 FTCD HHIPL2 JAKMIP2 OR2B2 ATP4A OR6V1 CACNA2D3 NKX2-5 IMPG1 SLC10A2 KLKB1 KRT78 PDCL2 LCE1B CNR1 MFRP PRSS16 NEUROD6 ANO2 ALPI NMRK2 MYOM2 NEFM TAS1R2 GJB6 PNLIPRP3 RDH16 WNT3A ARHGAP36 LY6G6D SLC9A4 HOXD11 ALLC GRM4 HAO2 BANF2 SLC4A9 DACH2 SHC4 TRIM50 THRSP CPS1 TEX15 PADI1 PNPLA1 BPIFB2 ADH6 ACSBG1 OR6K2 SERPINB4 HMGB4 OR4D11 WFDC5 MEIG1 SLC6A2 PLA2G4E GABRP LIPK ANGPTL3 ELOVL2 GNAT3 OR4D5 ATP12A NKX6-1 SIX2 TXNDC8 SLC38A3 FRMPD1 CACNG8 CLRN2 HSPB3 MS4A15 UCMA MSGN1 TECTA FAM81B ZSWIM2 CLVS2 CER1 SYT10 TEX50 ERICH6 TBXT SLC14A1 MME CD207 GLRA3 FMO2 GRK1 GJA3 APOBEC1 PRM1 ITGBL1 CLRN1 CTNND2 RPTN TCHHL1 LRRIQ4 IL1RAPL2 GRID2 ABCB11 IL37 KPRP CLCA2 TMEM275 OTOP2 SIX6 CAPN11 CPO PYY VMO1 PRSS58 KCNK15 KRTAP11-1 GATA5 PRG3 SLC5A4 SACK1C DSG3 AMTN TMPRSS13 TRIM72 MYBPC3 VRTN APOC2 CDSN RGS17 PGLYRP3 BRINP3 MYO3B PIWIL3 GRIK1 PINLYP OR2W3 RHCG PRSS56 SPIN2B BCAN PLA2G12B OR4D2 HOXD10 TCEAL7 DPP10 SLC22A11 CCDC70 ADAM28 CERS3 FIGLA TACR1 LRRC74A PGC FSCN3 KRT83 EPO SERPINB10 IL1RAPL1 UGT3A2 ADCYAP1 ZNF483 MAT1A NLRP14 SLC17A4 GABRR3 LIPN PLA2G2F RDH12 SLC34A2 SCGB3A2 WT1 KCNE2 TMPRSS3 CTRB1 KLHL1 EVX2 C4BPB CRNN ALDH8A1 HOXD12 FOXD2 ABCA12 DBX2 HOXB5 COX6A2 PKD1L2 ANXA13 AQP10 BMERB1 ASCL3 BPIFA1 MS4A13 GRXCR2 CYP4A22 MC4R SERPINB2 WNT7A ATP13A5 HOXB9 KRT79 GRHL3 IRX5 OR52A1 SLN CPB2 PCARE GHRH F9 TLX3 GAST ALX3 SPRR4 TRH IL9 G6PC2 SALL4 IL36B IGSF21 KRT36 KRT81 EDARADD INHBE KCNJ5 KRT75 ROS1 CALHM1 GJB2 LCN15 LMNTD1 HYAL4 IFNL3 HMGCLL1 NCAN KLK8 PON1 HTR1D MYL7 ALOX15B TMPRSS11E AGMO KCNV2 WNT8B ATP8A2 TRO MLN SLC25A31 ST8SIA6 NCCRP1 AQP2 SIM1 ONECUT3 PCDHB1 DEFB124 FIBCD1 FERD3L GALNT8 ENPP7 WNT8A HOXB13 SLC4A5 IQCF2 IL19 PLA2G4D SYT8 OR2C3 TMEM229A KRT39 RGS21 IZUMO1R IL3 KCNJ3 CFAP263 GAD1 CHADL DNAJB8 PTX4 IGDCC3 SERPINA7 TAS2R3 OR2K2 CIDEC TYR GRIP2 NPPB VSIG1 H3C4 GRIFIN TREH OPN1LW FREM2 TNP2 FAT2 ABCG8 LCT OR4D9 HTR2C NPPA MDGA1 CELF5 NPS POPDC3 CHRNA4 OR51V1 SLC22A12 GPR12 ESRRG FIMP1 KL ODAPH RAD21L1 LCN8 CLEC12B HTR3B DPPA3 TRIM67 KLK13 GRXCR1 GPR152 TFAP2A MAGEB3 ACSM1 CACNA2D4 OTX1 MOGAT2 ERICH4 LRG1 SERPINB12 HSD17B6 BTG4 HOXB8 TMC3 NXPH4 KRT82 PAX9 SNX31 PTPRZ1 SERPINA11 TGM1 RTBDN NHLH2 PGR TMC1 SCTR SLC22A2 ST6GAL2 MYPN OR1L6 KIAA0319 BMP8A CALCB KLK14 PROK1 CRYAA FRMD1 NPVF ECEL1 RNF175 GABRA2 TBX4 ATP6V1G3 GIP GABRA1 GRM8 SLC6A11 SERPINB13 HOXC8 SPRR2F GRM2 XKR9 RXFP1 LORICRIN ZNF157 CYP3A5 CRHR2 PCDH19 VGLL2 GRIN1 ZSCAN23 TUBAL3 RORB GLYAT GNRHR WNT1 EDA2R PRSS1 ASB17 LY6D SPINK5 GIMD1 UBL4B G6PC1 MC3R ACOT12 KLK9 TDO2 HPCAL4 KRT5 NTSR1 DSG1 PLPPR1 RAX2 MUCL1 TRIM58 LIPF GPR149 SLC38A4 CKM GALNT17 DNAJB7 ACSBG2 CHRNA6 RNASE1 TP63 GSG1L ADH4 MINAR1 SOAT2 DCC CYP27C1 LHCGR KRT86 ELOVL3 SLC28A1 SLC17A1 CPA1 IQCJ HOXA10 FOXE1 OSTN HOXA9 IL17A LYPD2 ANKRD66 SACK1A CRCT1 FSHR ITIH1 HOXA6 CACNG2 DGKI SPATA22 MYRF GAL3ST1 TPRG1 FABP9 ANXA10 CRISP2 MYF5 DYDC1 CFAP57 ASAH2 NKX2-8 FRAS1 MS4A10 CACNB4 SCNN1G TTC24 UCP1 KLK5 MAG TMEM151A KRT25 LRRC15 SCN5A CALB2 F13B ADH7 RBP3 GHRL CRYGA FMN2 ACCSL WNT6 DMGDH ACTC1 OR10R2 LRRTM1 HTR2A ASXL3 PEX5L TMEM174 PLCH2 CGA IL36G TCL1B GNG4 SLCO1A2 FABP4 ITLN2 RD3L SLC2A2 CCDC177 ST8SIA3 CCDC141 PRDM12 HTR3C TEX11 OR10S1 SMCP ESX1 BNC1 MOV10L1 NXPH1 TMPRSS11A PGLYRP4 SEBOX CIMAP1A INHBC CLDN8 NOTO ADGRF4 COL11A1 GUCY1A2 TINAG KLRC1 AVPR1B NKX6-3 LRIT1 CPB1 TTPA GABRA4 EVX1 CDH16 SPINK6 SLC26A5 SLC13A1 PDX1 NPC1L1 GSTA3 PRM2 MTNR1A HAO1 DYTN TNN ABCG5 HOXC13 OR4K14 LRP1B TMPRSS15 H4C3
